Paper: PMC10141503
Source: Rummagene, which extracts columns of genes from supplementary tables. Genes are given as human symbols even where the study used another organism, and not in the table's order.

Column: main.nxml--Gene
Caption: groups (a summary of the linear models for epigenome-wide DNAm associations is presented in **Table 2**)  A comparison of the methylation difference between subgroups of BMI longitudinal trajectories by age periodspDHX32PSMB10TPGS1TLR7716RAB31
Genes (5): DHX32, PSMB10, RAB31, TLR7, TPGS1

Column: mmc4.xlsx-Table_S6-Unnamed_6
Caption: Supplementary File 4
Genes (85): A2M, ACRBP, ADCK2, AFF2, ALOX12B, AP1S3, APBB1IP, ARPP21, ATP1A3, ATR, BCL7A, C2CD3, CADPS2, CCDC88B, CELA2B, COL9A1, DKK2, DNM1L, ECD, ELP3, ESYT1, FGF20, FGGY, FHAD1, GDPD5, GJC1, GRIK1, IFT38, IL11RA, ILF3, IP6K3, IRX5, KCNJ2, KIRREL3, LCMT1, LETM2, LFNG, LIMS1, LMO4, MAD1L1, MAPK15, MED16, MFAP3, MLLT3, NAA16, NAA38, NDUFAF6, NOL4, NRXN1, OR2M4, PARVB, PDRG1, PITHD1, PPP1R11, PRKAG2, PRKAR1B, PRKRIP1, PRRC2C, PRSS22, RUBCNL, SBNO2, SEZ6, SLC35F2, SLC45A4, SLC6A15, SNRNP200, SPATA16, SRRT, STX4, SUPT5H, TAFA5, TARBP1, TBC1D24, TDP1, TFDP1, TFEB, TNIP1, TPK1, TRAK1, ULK1, ZDHHC16, ZHX3, ZNF534, ZNF552, ZNF771

Column: mmc5.xlsx-month12_female-GencodeBasicV12_NAME
Caption: Supplementary File 5
Genes (10): APBB1, CCDC178, ESYT1, KIAA1217, LFNG, NR3C2, PRKAR1B, RUBCNL, SRRT, TIMP2

Column: mmc5.xlsx-month20_month24_female-GencodeBasicV12_NAME
Caption: Supplementary File 5
Genes (20): BBX, C2CD3, CSGALNACT1, DNM1L, ECD, KHDRBS1, LMO4, MLLT3, NFIA, PGK1, PGLYRP1, PRICKLE2, PRPF38B, RPS6KA1, TM6SF1, TOP3B, TRIM56, WDR20, ZNF365, ZNF534

Column: mmc5.xlsx-year12_male-GencodeBasicV12_NAME
Caption: Supplementary File 5
Genes (16): ADRB1, ATP11A, CCNB1IP1, CHL1, DDC, DKK2, IFRD1, IFT25, IRX5, KCNQ1, KREMEN2, LGMN, LHX8, PRRC2C, TAAR6, TMEM70

Column: mmc5.xlsx-year13-GencodeBasicV12_NAME
Caption: Supplementary File 5
Genes (10): ADCK2, CCDC146, HTR2C, ILF3, NAA38, PPP1R11, STX4, TFDP1, TRAK1, TRIM44

Column: mmc5.xlsx-year13_female-GencodeBasicV12_NAME
Caption: Supplementary File 5
Genes (317): ABL1, ADARB2, ADGRV1, ADPGK, AKT3, ALCAM, ALOX15B, ALOXE3, ALS2, ANKFN1, ANKRD9, APMAP, ARAP2, ARG2, ARID2, ARMC8, ARMH3, ASIC1, ASXL1, ASXL3, ATG16L2, ATP12A, ATP1A3, BAIAP2, BCAS3, BCKDK, BCLAF1, BDP1, C1orf116, CACNA1A, CACNA1S, CALR, CAMK2N2, CAMKK2, CAND2, CARMIL2, CCDC174, CCDC198, CCDC88C, CD36, CDC26, CDHR3, CDHR5, CFAP144, CFAP300, CFAP65, CHD7, CLDN19, CLDN5, CLEC2B, CLINT1, CLK3, CNTN4, COL11A2, COL22A1, COL23A1, COPS7A, COX18, CPS1, CRYBG2, CSF1, CSNK1A1, CUL9, CYP26C1, DDAH2, DEF6, DENND1B, DGKG, DMXL2, DNAH8, DPY30, DYM, EHF, EHMT1, ELP3, EN1, ENTPD8, ENTREP2, EPB41L1, EPB41L4A, ERICH1, EXOC6B, EXT2, FANCC, FBXL20, FBXW7, FGD5, FGF17, FGF20, FGFRL1, FMNL2, FOSL1, FUT4, GABRE, GAL3ST1, GALNT2, GAS2, GDPD4, GFRA3, GGA1, GIGYF1, GM2A, GNAT2, GNL3L, GORASP1, GPAT4, GPC4, GPM6A, GPR78, GRPEL1, GSN, GTF2IRD1, H6PD, HACL2, HAS3, HCN4, HK2, HNRNPL, HSD17B8, HSPA13, IDNK, IFT38, IL17RA, ILRUN, IMMP2L, INPP4A, INPP5A, IRAG1, JAM2, KCNH5, KCNIP1, KCNN2, KLHL29, LHB, LHPP, LIMS1, LOX, LPAR3, LRRN2, MACF1, MAGEH1, MAGI1, MALSU1, MAP3K15, MAPK15, MBOAT2, MBP, MCCC1, MED12, MEST, MEX3B, MFSD6, MLC1, MLLT6, MLPH, MRM2, MRPS33, MSL2, MTCL2, NAA38, NCAPG2, NDUFAF6, NFAT5, NHLRC1, NISCH, NOCT, NOTCH3, NRL, NTRK1, NXN, OR2M4, OR6B3, OSBPL5, OXSR1, PCNT, PDE11A, PDE12, PDE4D, PDZD2, PEBP1, PGBDF, PGP, PGPEP1, PHYHD1, PIGU, PIK3R6, PIP5KL1, PLEC, PLEKHA6, PLK3, PLOD2, PNKP, POLR2H, POTEA, PPM1E, PPOX, PPP1R16B, PPP3CB, PRDM16, PRELID2, PRKAR1B, PRKCE, PRKRIP1, PSEN2, PTK7, PTPRQ, RAB11FIP1, RAB11FIP3, RABGAP1, RARA, RASA2, RASA3, RASD2, RASGRF1, RASL11A, RASSF2, RCE1, RCL1, RHBDD2, RHEB, RNASE13, RNASEH2C, RNASEL, RNF175, RNF8, ROPN1L, ROR2, RPL28, RPS13, RPS27L, RTCB, RXFP1, SARS2, SBNO2, SCAMP3, SCGB1A1, SCTR, SEC23B, SERPINB4, SGIP1, SIM2, SIRAL2, SLAMF9, SLC10A7, SLC19A1, SLC22A15, SLC34A3, SLC44A3, SLC6A1, SLC6A17, SLC6A9, SLC7A14, SLCO2A1, SMAD3, SMIM11, SMPD3, SMURF1, SMYD5, SNTB1, SORCS2, SPACA6, SPARCL1, SPATS2L, SPRR2G, SRR, ST3GAL3, STAC, STARD13, STC2, STRADA, SVIL, TAF7L, TAFA5, TAOK1, TBCD, TBL3, TBX1, TCF25, TCF7L2, TEX11, TFEB, THADA, THUMPD2, TICAM1, TLNRD1, TM4SF4, TMC1, TMEM200B, TMEM229B, TNFRSF9, TNFSF11, TNFSF9, TOX2, TP73, TPI1, TRIM27, TSPAN8, TTBK1, TTC29, UBE2QL1, UGT3A2, USP6NL, VAV2, WDR59, WHRN, XPO1, ZBED4, ZBTB40, ZFP14, ZFP90, ZNF334, ZNF335, ZNF41, ZNF543, ZNF766, ZNF830, ZSCAN20

Column: mmc5.xlsx-year14_female-GencodeBasicV12_NAME
Caption: Supplementary File 5
Genes (834): A2M, ABCA10, ABCC9, ABI1, ACACA, ACLY, ACSBG1, ACSL6, ACYP2, ADA2, ADAMTS12, ADAMTS17, ADCY10, ADGRV1, ADPGK, ADPRHL1, AFF1, AFF2, AGL, AGPAT3, AIPL1, AKAP13, AKIRIN1, AKR1A1, AKT1, ALCAM, ALKBH5, ALS2, ANAPC1, ANGEL2, ANKRD11, ANKRD62, ANKS1A, ANO1, ANO10, ANO6, AP1S3, AP2M1, AP3M1, AP4E1, APBB1, APEX2, APLF, APLP2, APOC3, AQP6, ARHGAP25, ARHGAP26, ARHGAP4, ARHGAP6, ARHGAP9, ARHGDIA, ARHGEF10L, ARHGEF4, ARHGEF7, ARID3A, ARIH2, ARL10, ARL8A, ARMC1, ARMH3, ATAD2, ATF1, ATP10A, ATP11B, ATP12A, ATP5F1B, ATP6V1B2, ATPAF1, ATR, ATXN10, ATXN2, B3GALT6, BABAM1, BAIAP2, BCAR1, BCAR3, BCKDK, BCL11A, BCL7A, BCOR, BMAL1, BRD4, BRI3, BRINP2, BTD, C12orf71, C12orf76, C1orf21, C1orf226, C21orf91, C3orf52, C3orf62, C6orf141, C8orf58, C8orf76, C9orf152, CADPS2, CALB1, CALCOCO1, CALR, CAMK1D, CAMSAP1, CANT1, CARNMT1, CASR, CAST, CAV3, CCBE1, CCDC42, CCDC88C, CCDC91, CCDC92, CCNG2, CCNY, CD300E, CD300LG, CD37, CD40, CDC26, CDC27, CDC73, CDH17, CDK16, CDK8, CEMIP2, CEP170B, CEP83, CES4A, CFAP44, CHCHD3, CHD2, CHD4, CHD8, CHGA, CHST12, CHST3, CIB4, CIMAP1B, CITED2, CKAP4, CLDN11, CLEC2B, CLINT1, CLIP3, CMC1, CMIP, CNIH1, CNOT2, CNTNAP2, COL11A2, COL27A1, COL8A1, COLEC11, COX19, CPLANE1, CPN1, CRACDL, CREB1, CRHR1, CRIPTO, CRYGA, CSGALNACT1, CSNK1A1, CSNK2B, CSTPP1, CTNNB1, CTTNBP2NL, CUL5, CUL7, CUX1, CWC25, CWF19L2, CYB5A, CYBRD1, CYFIP1, CYP11A1, CYP7B1, D2HGDH, DAPK2, DCAF5, DCDC2, DCTN1, DCTN5, DCTN6, DDX46, DECR2, DEPDC5, DHRS9, DLG4, DLGAP5, DNAH12, DNAJB13, DNAJB5, DNAJC10, DNAJC18, DNAJC4, DNAJC6, DNM2, DNMT3B, DOC2A, DOCK6, DOCK9, DOP1A, DPP10, DPPA3, DRC3, DRC8, DSTYK, DYNAP, DYNLT1, DYRK4, ECE1, EDA, EDNRB, EFNA3, EFR3B, EGFR, EHHADH, ELAVL4, ELL2, ELN, ENTREP1, EPB41, EPCAM, ERAL1, ERCC1, ERG, ERGIC1, ERGIC2, ERICH1, ERP29, ESR2, ETF1, EXOC4, EXTL3, FADS3, FAH, FAIM, FAM13C, FAM149A, FAM163A, FAM171A2, FAM3D, FAM47A, FANCL, FAXDC2, FBLN2, FBN1, FBXL5, FBXO38, FBXO7, FBXW11, FDX1, FEZ2, FGD4, FGD5, FGR, FHIP1A, FHIT, FIRRM, FITM2, FKBP5, FLT3LG, FLT4, FNBP4, FNTB, FOLR2, FOXS1, FRMD5, FZD5, GABRA4, GABRP, GALNT13, GALNT9, GARNL3, GBP7, GBX1, GCSAML, GDNF, GGT6, GIGYF1, GLUL, GOLGA1, GPAA1, GPHN, GPKOW, GPR155, GPR3, GPR75, GPRC5C, GPRIN3, GPSM2, GRAMD4, GRM8, GSDMC, GSKIP, GTF2E2, GTF3C2, GTF3C5, GYG1, H1-4, H2AC4, H4C2, H4C3, H4C4, HADH, HASPIN, HBP1, HDAC4, HERC2, HIVEP3, HMCN2, HNRNPF, HNRNPLL, HPCAL1, HPCAL4, HSD17B7, HSPA1B, HSPG2, HVCN1, IAH1, ICA1L, ICAM1, ID1, IDE, IGDCC3, IKBKB, IL17RD, IL1RAPL1, IL20RB, IL36G, INF2, INPP4B, IQCF6, IQGAP2, IRX3, ITGB1BP1, ITGB4, IZUMO2, JADE2, JAM2, JOSD1, KAT6B, KAZN, KBTBD3, KCMF1, KCNAB1, KCNB1, KCNH5, KCNIP3, KCNJ15, KHK, KIAA0232, KIAA1217, KIAA1328, KIF17, KIF26A, KIF3C, KIF5A, KLC2, KLC3, KLF12, KLF5, KLHL12, KLHL29, KLRG1, KRABD2, KREMEN1, KRT36, KRT5, KRTAP20-2, KRTAP20-3, KRTAP5-4, LATS1, LETM2, LFNG, LGI1, LHPP, LIG4, LIN7A, LIPA, LIPC, LLGL2, LMF1, LONRF2, LRIT1, LRP8, LRRC27, LRRC4, LRRC75A, LRRC8D, LRSAM1, LTBR, LVRN, LYPD6B, LYPLA2, LYRM9, LZTS1, MADD, MAGEB6, MAGI3, MANEAL, MANF, MAP3K8, MAPKAPK5, MASP1, MASP2, MATCAP2, MATN2, MAU2, MC2R, MCRIP2, MCTP2, MDH1, MEAK7, MEF2A, MEIS1, MERTK, MFAP3, MGAT5, MICAL2, MICALL1, MIXL1, MKNK2, MLEC, MLKL, MMP28, MNMIP1, MNS1, MORC2, MOV10, MPPED1, MRPL46, MRTFB, MSL3, MTCH2, MTCL2, MTUS2, MUC5B, MYRIP, MYT1, NAGPA, NAP1L4, NCALD, NCAM1, NCOR2, NDE1, NEDD9, NEK2, NEURL3, NFASC, NFATC3, NFIX, NFRKB, NIT2, NKPD1, NKX1-1, NLRC4, NLRP13, NOL12, NOS2, NPTXR, NR4A2, NR5A2, NRG1, NRG3, NRXN1, NRXN2, NTAN1, NTRK2, NUP205, OBSL1, OCA2, OCRL, ONECUT2, OR11L1, OR2M3, OR2M4, OR5V1, OR9Q2, ORM1, OVOL2, P2RX1, P4HB, PACRGL, PACS2, PAGE5, PALD1, PANX2, PARD3B, PARD6G, PARG, PAX6, PAXIP1, PBXIP1, PCDHAC2, PCDHGA10, PCM1, PCNT, PDCD1LG2, PDRG1, PDXP, PDZD2, PEAR1, PEX3, PGAP2, PGM5, PHACTR3, PHF20, PHF20L1, PHKB, PHLDA2, PHLDB2, PHLPP1, PHOX2A, PHRF1, PHYHIPL, PIGG, PIGK, PIGQ, PIGS, PIK3R6, PINK1, PIP5K1C, PITPNM3, PKD1L3, PKIA, PKIB, PLA2G6, PLAC9, PLAT, PLEKHG5, PLOD1, PLPP1, PLXNB2, PMEPA1, POC1A, POGZ, POMC, POMGNT2, PPFIA2, PPFIA4, PPFIBP2, PPL, PPM1L, PPP1R16B, PPP6R2, PPRC1, PRDM10, PRDM16, PRELID2, PRKAA2, PRKACA, PRKCZ, PROZ, PRPF40B, PRPF8, PRR14L, PRRC2A, PRSS23, PRXL2B, PSD, PSD3, PTGFR, PTK7, PTPN3, PTPRB, PTPRQ, PTTG1, PTTG1IP, PXK, PYM1, QSOX1, RAB1A, RAB3D, RAB40C, RAB5B, RABGAP1L, RAD51B, RAD51D, RAP1GAP2, RASL11A, RASL12, RBFOX1, RBIS, RBMXL3, RBP2, RBP7, RBPJ, RBSN, RCC1L, RCOR1, RFTN1, RGL2, RIC1, RIC3, RIC8B, RNASE10, RNF10, RNF169, RNF181, RNF20, RNF212B, RNF222, RNF26, RNF6, RP1L1, RPL29, RPP30, RPS27L, RPS6KA2, RRP15, RSL24D1, RTN1, RUNX1T1, S100A16, SACK1B, SACK1D, SAMD11, SAMD3, SARAF, SBNO2, SCG5, SCN2A, SCUBE2, SDC2, SDCBP, SDCCAG8, SDHAF1, SDHAF4, SDK1, SDK2, SEC14L5, SEC16B, SEC24D, SEC61A1, SEMA3A, SEMA4D, SENP7, SEPTIN9, SERPINA5, SERPINB2, SERPING1, SETD1A, SETD1B, SETD4, SFRP2, SFT2D3, SFXN5, SGIP1, SGMS1, SH2D6, SH3TC2, SHISAL1, SIGLEC7, SKI, SKIDA1, SLC10A7, SLC17A2, SLC19A1, SLC20A1, SLC24A3, SLC24A5, SLC25A37, SLC2A11, SLC34A3, SLC35H1, SLC38A1, SLC38A10, SLC38A2, SLC39A1, SLC49A3, SLC4A4, SLC68A1, SLC6A11, SLC6A15, SLC6A3, SMAD3, SMARCA2, SMARCD3, SMYD5, SNAPC3, SNRPB, SNTB1, SNTG1, SNTG2, SOCS7, SOFU1, SOWAHA, SOX9, SPATS2L, SPIRE2, SPMAP1, SPNS3, SPOCK3, SPSB4, SRCIN1, SRPK1, SSH1, SST, STARD13, STAT4, STK32C, STN1, STXBP3, SUPT20H, SUPT3H, SYAP1, SYNPO2, SYT2, TAF1, TAF1B, TAFA5, TBC1D4, TBCD, TBX18, TBX5, TCP10L, TDP1, TECTA, TEKT5, TEX11, TFAP2D, TFEC, TGDS, TGFB1, THAP4, THRAP3, THRB, TIMP2, TIPRL, TMC1, TMEM121, TMEM127, TMEM130, TMEM17, TMEM175, TMEM63B, TMEM79, TMPRSS6, TMT1B, TMTC1, TMUB2, TNFRSF19, TNFSF12, TNS4, TOM1, TOP3B, TP73, TPPP3, TRAIP, TRIM2, TRIM27, TRIM64B, TRIP13, TRIQK, TRMT10C, TRPM2, TRPV2, TRRAP, TSEN54, TSNAX, TSPAN2, TSPAN5, TSPAN7, TSPO, TTC3, TTC39A, TTC7B, TTLL3, TTLL5, TUBB4A, TUT7, TVP23A, TXLNA, TXNDC15, TXNRD1, UBALD2, UBE2D2, UBR5, UEVLD, UGCG, UGT3A2, UPP2, UQCC1, URM1, USP39, USP49, USP9X, UXT, VANGL2, VAV2, VGLL4, VPS53, WAPL, WDFY2, WDR19, WDR91, WIZ, WRAP73, WWC3, XPO6, XYLT1, ZAP70, ZBBX, ZBTB46, ZFHX3, ZHX3, ZMAT3, ZMIZ1, ZNF160, ZNF184, ZNF239, ZNF268, ZNF287, ZNF343, ZNF346, ZNF385D, ZNF439, ZNF480, ZNF483, ZNF502, ZNF526, ZNF57, ZNF584, ZNF608, ZNF616, ZNF620, ZNF764, ZNF836, ZPBP, ZSCAN2, ZYG11A

Column: mmc5.xlsx-year14_male-GencodeBasicV12_NAME
Caption: Supplementary File 5
Genes (279): ABLIM2, ABRAXAS1, ACOT11, ADAM19, ADD2, ADGRE1, ADGRL4, ADNP2, ALAS2, ANK3, APLP2, ARHGAP21, ARHGEF3, ARL11, ARPP21, ARSA, ASNSD1, ASPNAT, ASS1, ATP10B, ATP7B, ATXN1, AXIN1, BCOR, BFSP1, BLMH, BRF1, C14orf39, C1orf216, CA1, CADM1, CALR3, CARMIL1, CBS, CCNL2, CD247, CD34, CDC25B, CDH12, CDH8, CDO1, CELSR3, CEP70, CES3, CFAP65, CFAP74, CHAT, CHIA, CIBAR1, CLVS2, CNR2, COL12A1, CPXM2, CRYGC, CTDSP1, CYSTM1, DCHS1, DEFB123, DGAT1, DGAT2, DKK2, DNAH6, DNAJC13, DNAJC22, DUS3L, DYM, DYRK3, DZIP1L, EFNA5, EIF2B2, ELAC2, ELAPOR1, ELP3, EML6, ENPEP, EP400, ERAP1, ESRRB, ETV6, FAM107B, FAM20A, FAM53A, FAM9C, FGFRL1, FLT1, FURIN, GABRA1, GALC, GAS2, GCSAML, GNAI2, GNG7, GOLM2, GPX1, GRB10, GRHPR, GRK5, GSPT1, GTF2F2, GTSF1L, H4C7, HAUS8, HDAC4, HEG1, HK1, HLA-E, HPDL, HSPA4, IL20RA, INPP5A, INTS1, IPPK, IRF2BP2, ISM1, ISM2, ITGB7, ITPR2, KBTBD11, KCNJ11, KIRREL3, KITLG, KIZ, KYNU, LAT2, LMO3, LPCAT1, LPCAT4, LRIT3, LY6G5C, MCF2L, MDC1, METTL21C, MFAP5, MFSD2A, MGA, MICAL1, MIPOL1, MLIP, MMP26, MRGBP, MS4A15, MUC21, NADSYN1, NAF1, NANOS2, NCAM2, NCOA7, NFASC, NFRKB, NKX2-5, NOL4, NR3C2, NUMB, NUP42, NXPH4, OLFML2A, OSBPL9, OST4, OTUD6A, OXSR1, PAH, PALD1, PANX3, PBX1, PCP4L1, PDCD6IP, PDE6B, PDIK1L, PEX5L, PIGS, PIK3AP1, PIWIL2, PJA2, PLA2G4A, PLD5, PLEC, PLSCR2, POU6F1, PPP1CC, PPP1R12B, PRC1, PRKCZ, PRR16, PRRC2C, PSMC6, PTGES3, RAD23B, RAD51B, RAG1, RASGEF1C, RBM47, RBP3, RCC2, RDH14, RELL1, REPS1, RERE, RGMA, RGS7BP, RNF220, RRBP1, RSPH14, RUNX1, SAMD4A, SCGB3A1, SDSL, SEMA4A, SERBP1, SERPINE2, SGMS2, SH2D6, SH3TC1, SIGMAR1, SLC18B1, SLC29A1, SLC35F2, SLC4A11, SLC4A4, SLC6A17, SLC8A3, SNRPN, SOX6, SPOP, SSBP2, ST3GAL4, STK39, STMN1, STX6, TALDO1, TASP1, TBC1D4, TBCD, TBCEL, TCEANC2, TCF7L2, TCIRG1, TENM2, TFAP2A, TFRC, TIAM2, TLE4, TM6SF2, TM9SF2, TMC5, TMEM106A, TMEM108, TMEM260, TMEM266, TMEM74B, TNFAIP3, TNFRSF11B, TNKS, TNRC18, TOMM7, TPK1, TRIM25, TRIM26, TSHZ1, TYK2, UBAC1, UBFD1, UEVLD, USP13, VOPP1, VPS26A, XIRP1, YPEL1, YWHAQ, ZBTB16, ZG16B, ZNF106, ZNF362, ZNF444, ZNF496, ZNF544, ZNF547, ZNF549, ZNF572, ZNF85

Column: mmc5.xlsx-year15_max-GencodeBasicV12_NAME
Caption: Supplementary File 5
Genes (5): ADGRL3, FAM20A, KCNJ2, PHACTR3, SUPT5H

Column: mmc5.xlsx-year15_max_female-GencodeBasicV12_NAME
Caption: Supplementary File 5
Genes (408): A2M, AACS, ACSF2, ADAT1, ADCY7, ADCY9, AFF1, AFF4, AKT1, ALS2, ALX1, ANGEL1, ANKDD1A, ANO4, AP4S1, ARHGAP32, ARHGAP35, ARHGDIB, ARHGEF15, ARHGEF40, ARIH2, ASPG, ATG4A, ATP11A, AVPR2, BCAP29, BEND5, BMP4, BMP7, C2orf42, C6orf136, CA10, CACNA1E, CADM1, CADPS, CADPS2, CALCOCO1, CALCR, CARD9, CASZ1, CCN4, CCNJL, CD58, CD5L, CDC42BPA, CDC73, CDV3, CELSR2, CENPU, CFAP298, CFAP61, CGREF1, CHD6, CLCNKB, CLEC16A, CLEC2B, CNIH3, CNN3, COL12A1, COLEC11, COMMD10, COX19, CREB5, CRISPLD2, CRK, CSK, CTBP2, CTDSP1, CYBRD1, DCAF5, DCDC1, DDR1, DECR2, DENND2A, DENND2B, DGUOK, DIP2C, DLGAP4, DMKN, DNAAF11, DNMT3A, DNMT3B, DPEP2, DPF1, DPH7, DPY19L3, DRP2, DST, ECPAS, EFHC1, EGFR, EMB, ENAH, ENOX2, EP400, EPAS1, EPB41L2, ERICH1, EVA1A, EVI2A, EYA4, FADS3, FAM20A, FAM229B, FAN1, FBRS, FBXL3, FCRLB, FGD5, FGF14, FGFR1, FGFRL1, FIRRM, FMNL2, FNIP1, FOXJ3, GADL1, GAGE1, GAL3ST1, GAS2L3, GGT1, GGT6, GIMAP2, GJA8, GK, GLI3, GPBP1, GPR108, GPR150, GRIA3, GRSF1, GTF2E2, GTF2IRD1, H3-3A, H4C2, HECTD4, HEPN1, HIC1, HOXA7, HS6ST2, HSPG2, HTR6, IGDCC3, IGF2BP3, IL11RA, IMPDH1, INTS1, IPCEF1, IRAG1, IRX3, JARID2, KAT7, KATNB1, KAZN, KBTBD7, KCNA4, KIAA0040, KIAA0930, KLF16, KLHDC8A, KLHL25, KSR1, LCP1, LIMS2, LMF1, LMNB2, LOX, LOXHD1, LRRC3B, LSMEM2, MAB21L3, MAFK, MAGI1, MAP2K2, MAP7, MAPKBP1, MAPRE1, MBIP, MBNL3, MDH1, MEF2A, MELK, MFAP3, MGAT1, MGAT5, MGRN1, MIMS1, MIMS2, MIS18BP1, MLEC, MOV10, MPP7, MRPS15, MRPS27, MRPS5, MS4A15, MTCH2, MTURN, MUCL3, MYLK3, MYO10, NAA16, NAGA, NCALD, NCKAP5, NDST1, NECAP2, NEUROD2, NF1, NFE2L1, NKAIN3, NMRAL1, NOL4L, NOS1AP, NPHP4, NRG2, NSG1, NT5DC4, OGG1, OMG, OPCML, P2RX7, PACSIN1, PAEP, PAK1, PARVB, PAX6, PBX1, PCBP3, PCDHGC3, PCNX3, PCYT1A, PDCD1, PDE11A, PDE4A, PDE4C, PGLYRP2, PHF13, PHF21B, PHYKPL, PIK3CD, PITHD1, PLA2G4D, PLA2G6, PLA2R1, PLD3, PLXNB2, PMEPA1, POLR2F, POU3F3, PPFIBP1, PPP1R3F, PPP2R2C, PPP6R2, PRAF2, PRCP, PRDM16, PRKAR1B, PRKCE, PRPF40B, PSMA7, PSORS1C1, PSPH, PTK2B, PTP4A1, PTP4A3, PTPN14, PXDN, RAB28, RAB3B, RAB40C, RAB43, RAI1, RARS1, RASGRP2, RASIP1, RBM42, RBSN, REPS2, RGL3, RHOV, RIPOR2, RNF121, RNPEP, RPL13A, RPN2, RPP25, RSL24D1, RUFY1, RUNX1T1, RUVBL2, SAMHD1, SANBR, SAP130, SCRN1, SEC14L1, SEMA3A, SEPTIN4, SEPTIN9, SETX, SEZ6, SGIP1, SH3TC2, SHISAL1, SIRAL2, SIRT1, SLA, SLC1A2, SLC25A20, SLC26A5, SLC26A6, SLC35A2, SLC37A2, SLC41A3, SLC6A12, SLC6A15, SLCO1C1, SLCO2A1, SLCO6A1, SLITRK1, SMARCD3, SMIM12, SMIM3, SMTN, SNTG1, SORBS2, SOX5, SPATA16, SPATA45, SPG21, SPTLC3, SRBD1, SSBP3, SSH3, ST6GALNAC1, STAMBP, STARD13, STK25, SUMF2, SYBU, SYK, SYN2, SYNGR1, SYTL2, TBC1D13, TBX1, TBXAS1, TCF7L2, TCFL5, TCP10L, TEAD3, TFCP2, TFDP1, TFEB, TMEM115, TMEM131, TMEM17, TMSB15A, TMTC2, TNRC18, TOM1L1, TPST2, TRAF3, TRAP1, TRIB1, TRIM2, TRIM28, TRIM36, TRIM45, TRIM68, TRIP13, TSEN54, TSPAN7, TTC32, TTLL4, TVP23A, U2SURP, UBR2, UBR5, UCK2, USP49, VEPH1, VIPR1, VOPP1, VRK1, WDR26, WNT2, XPOT, XYLB, YJU2B, YWHAQ, YWHAZ, ZDHHC19, ZDHHC22, ZFP64, ZNF155, ZNF227, ZNF419, ZNF45, ZNF474, ZNF488, ZNF573, ZNF574, ZNF577, ZNF593, ZNF595, ZNF706, ZNF771

Column: mmc5.xlsx-year15_max_male-GencodeBasicV12_NAME
Caption: Supplementary File 5
Genes (131): ACAD8, ACOT9, ANAPC1, ANKRD35, AOPEP, APBA1, ARHGAP33, BHLHE23, BMS1, CA5B, CCDC28A, CCL2, CDC14B, CDC42EP2, CDH8, CEACAM21, CELA2B, CFAP20DC, CFAP46, CHD1L, CITED2, CLEC16A, CNN1, CNOT1, COL22A1, CTHRC1, DNAH6, DOCK2, DOP1A, DPP10, DPY19L1, DSE, DUSP10, ELOC, ERV3-1, FAM117A, FBXL2, FHAD1, FRS2, GCNT7, GINS3, GIT1, GPM6B, GRIN2C, H3C2, H4C8, H6PD, HELZ, HERC1, HNRNPUL1, HOXC4, ITGBL1, JADE1, KCNG2, KCNJ2, KCNK5, KIAA1217, KYNU, LCOR, LRBA, LSM3, MACF1, MAP1A, MAP2, MAP3K5, MAST4, MESP1, MFAP3, MFSD2A, MFSD2B, MIA3, MMP27, MOB3B, MPZL1, NACC2, NFE2L2, NKAP, NPAS3, NR2E1, OCA2, OSTM1, OTULINL, PAQR3, PBLD, PCDHGB6, PCSK6, PLS3, POU6F2, PSD3, RBPJ, RERE, RHBDD1, RHOC, RNF38, ROR1, RUBCNL, SEPTIN9, SHROOM3, SIK3, SLC18A1, SLC18B1, SLC19A3, SLC25A19, SLC34A3, SLITRK4, SNRNP200, SNTA1, SPATA20, STRC, STX11, STX8, TBC1D24, TCAF1, TMEM40, TMEM86A, TOX, TRAPPC12, TREML4, TSPAN18, ULK1, UNKL, VIPR1, VSIG10L, WDR11, XRN2, ZC3H6, ZDHHC1, ZFP62, ZFPM2, ZNF148, ZNF184
